Gene lists read by software from the paper's tables and supplementary files (Rummagene). Names were converted to human gene symbols, whatever the organism studied; row order is not kept.

Genes (8): ATM, BRCA1, BRCA2, CDKN2A, PALB2, PRSS1, STK11, TP53
Column: v1.xml-TABLE_1-Genetic_mutation

Paper: PMC13661002
